Paper: PMC5300149
Source: Rummagene, which extracts columns of genes from supplementary tables. Genes are given as human symbols even where the study used another organism, and not in the table's order.

Column: pone.0171452.s007.docx-0-Unnamed_0
Caption: Sequence identity between LYZLs (%).(DOCX)  Click here for additional data file
Genes (6): LYZ, LYZL2, LYZL4, LYZL6, SPACA3, SPACA5
